Paper: PMC12801553
Gene lists read by software from the paper's tables and supplementary files (Rummagene). Names were converted to human gene symbols, whatever the organism studied; row order is not kept.

Column: 12967_2025_7446_MOESM2_ESM.docx-3-Marker
Genes (9): SELL IL4 CD69 IL17A CD4 CCR7 CXCR6 ITGAE CD8A

Column: 12967_2025_7446_MOESM2_ESM.docx-4-Marker
Genes (6): ITGAE CD4 CD69 CD8A IL17A CCR7
